Paper: PMC3478754
Gene lists read by software from the paper's tables and supplementary files (Rummagene). Names were converted to human gene symbols, whatever the organism studied; row order is not kept.

Column: v1.xml-Table_4-Unnamed_0
Genes (26): ERCC2, LYST, MYO7A, ATP7B, LEF1, KRT1, GGT1, WNT1, MCOLN3, OSTM1, RAB38, BCL2, RPL24, ATRN, IKBKG, HPS1, SOX18, LMX1A, ASIP, FGFR2, EDA, BRCA1, BLOC1S6, SNAI2, KRT2, GNAQ

Column: v1.xml-Table_5-Unnamed_0
Genes (6): TRPM1, PCSK2, GMPR, FEZ1, ARMC9, CCL18
